Paper: PMC10899483
Gene lists read by software from the paper's tables and supplementary files (Rummagene). Names were converted to human gene symbols, whatever the organism studied; row order is not kept.

Column: fmed-11-1289777.nxml-Table_8-Affinity_kcal_mol
Genes (5): CASP3, IL6, JUN, PTGS1, PTGS2
